Paper: PMC7471622 (part 4 of 5)
Source: Rummagene, which extracts columns of genes from supplementary tables. Genes are given as human symbols even where the study used another organism, and not in the table's order.

Column: mmc3.xlsx-duct_cells-Unnamed_2; mmc3.xlsx-duct_cells-Unnamed_16
Genes (1186): AAMDC ABCB1 ABCC3 ABCD3 ABHD4 ACAA1 ACAT2 ACOT8 ACTB ACTL6A ACTN4 ADAM10 ADAM17 ADAM9 ADAR ADD1 ADI1 ADRM1 AFDN AFG3L2 AFMID AGR3 AGT AGTRAP AIFM1 AIMP1 AK1 AKAP7 AKR1B10 AKR1C1 AKR1C2 AKR1C3 ALDH1A3 ALDH1B1 ALDH3A2 AMBP AMZ2 ANKRD36 ANKRD39 ANXA11 ANXA2 ANXA3 ANXA4 ANXA9 AOPEP AP1M2 AP3B1 AP3M1 AP4M1 APCS APLP2 APOBEC3C APOL6 AQP1 AQR ARF1 ARF3 ARHGAP12 ARHGDIA ARHGEF3 ARL6IP5 ARPC1B ARPC3 ARRDC3 ARSL ARV1 ASAP1 ASAP2 ASF1A ASS1 ATF3 ATP11A ATP1B1 ATP1B3 ATP2B1 ATP5F1C ATP5F1D ATP5MC1 ATP5MC3 ATP5ME ATP5MG ATP5MJ ATP5MK ATP5PB ATP5PD ATP5PF ATP5PO ATP6V1C2 ATP8B1 B2M B4GALT4 B4GALT5 BACE2 BAD BANF1 BBLN BCAT2 BCL10 BCL7B BDH2 BICC1 BLOC1S1 BPHL BROX BSPRY BTG1 C11orf24 C12orf75 C1RL C1orf198 C4BPA C5orf24 C6orf62 C9orf85 CA2 CAB39 CALM2 CALR CAPG CAPN12 CAPRIN1 CAPZA1 CAPZA2 CARD16 CARD19 CARMIL1 CASP1 CASP6 CASP7 CAST CAV2 CBX3 CCDC126 CCDC14 CCDC152 CCDC167 CCDC186 CCDC198 CCDC32 CCDC43 CCDC73 CCDC82 CCL2 CCL20 CCN2 CCND1 CCNDBP1 CCNL1 CCS CD151 CD24 CD44 CD46 CD47 CD58 CD59 CD68 CD74 CD81 CDC23 CDC37 CDC40 CDC42EP1 CDH17 CDK2AP2 CDR2L CEACAM6 CEACAM7 CEBPB CENATAC CENPN CEP290 CFAP221 CFAP68 CFB CFI CFTR CHCHD10 CHCHD2 CHCHD5 CHD4 CHI3L1 CHIC2 CHMP4B CIB1 CKB CLASP1 CLCC1 CLDN1 CLDN10 CLDN2 CLDN23 CLIC1 CLINT1 CLMN CLPP CMAS CMPK1 CMTM7 CNN3 CNOT6L CNTD1 COA3 COA6 COA8 COG6 COIL COPS9 COQ10B COQ5 COX15 COX4I1 COX5B COX6A1 COX6B1 COX6C COX7B COX7C COXFA4 CP CPT1A CREB3 CRIPT CRK CRP CRYAB CRYL1 CSRP2 CSTB CTNNB1 CTNS CTSD CTSH CTTNBP2NL CUEDC2 CWC27 CXCL1 CXCL2 CXCL6 CXXC5 CYB5R3 CYBA CYC1 CYP3A5 CYRIB CZIB DAB2 DBI DBNL DCDC2 DCTN3 DCTN5 DCTPP1 DCUN1D1 DCUN1D4 DDAH1 DDAH2 DDX27 DDX39B DDX52 DEDD DEFB1 DEK DENND10 DENND2D DEPTOR DERA DHCR24 DHX32 DHX36 DIPK2A DLD DNAJA2 DNAJC15 DNMT3A DPM1 DPM2 DRAM2 DSC2 DSG2 DSP DST DTYMK DUOX2 DUOXA1 DUOXA2 DUSP1 DUSP23 DUSP5 DYNC1LI1 DYNLRB1 DZIP1 E2F5 ECH1 ECHDC1 EDN1 EEIG1 EFHD2 EFNA1 EGLN1 EI24 EIF1AX EIF2B4 EIF2S1 EIF3G EIF3H EIF3M EIF4EBP2 EIF4EBP3 EIF4G1 EIF5A EIF6 ELF3 ELOB ELOVL1 ELP4 ELP6 EMC3 ENAH ENG ENOSF1 ENY2 ERBB3 ERBIN ERC1 ERGIC1 ERH ERI3 ERICH1 ERLN ERRFI1 ETFDH ETS2 EWSR1 EXOSC3 EXOSC6 EZR F11R FAIM FAM117B FAM120A FAM120B FAM162A FAM234A FAM3B FAU FBXO34 FBXO7 FDX1 FERMT2 FEZ2 FH FIBP FILIP1L FKBP1A FLNB FLRT2 FMNL2 FNBP1L FNIP1 FRMD8 FSAF1 FUNDC1 FUNDC2 FURIN FUT8 FXR1 FXYD2 GABARAPL1 GADD45A GADD45B GALNT1 GALNT3 GALT GATC GBP3 GCA GCHFR GDE1 GDF15 GET3 GGT1 GIPC2 GJA1 GLIS3 GLO1 GLTP GLYR1 GMCL1 GMFB GMNN GMPPB GNAI2 GNG12 GNG5 GNL3L GNPNAT1 GNPTG GOLIM4 GOLM1 GON4L GOT1 GOT2 GPN1 GPR39 GPX2 GRB14 GRHL2 GSKIP GSS GSTK1 GSTM3 GSTP1 GSTT1 GTF2B GTF2H1 GTF2H3 GTF2H5 GTF3C6 GULP1 GUSB GYPC H1-0 H3-3A H4C3 HABP2 HADHB HAUS1 HBP1 HDHD3 HEATR1 HELZ HERPUD2 HES1 HEXA HEXB HGS HIF1A HIGD2A HKDC1 HLA-A HLA-B HLA-C HLA-DMA HLA-DRA HLA-DRB1 HLA-F HLA-G HMGB1 HMGN3 HMGXB4 HNF1B HNMT HNRNPA0 HNRNPC HNRNPD HNRNPDL HNRNPH3 HNRNPM HOMER2 HPS3 HSBP1 HSD17B11 HSD17B2 HSPA1B HSPB8 HYI IDH1 IDH2 IDH3B IER3 IFI27L2 IFI30 IFITM2 IFNGR2 IFT88 IGF2R IGFBP6 ILF3 INO80C INSIG2 INTS10 INTS12 IPO7 IQGAP2 IRAK1 IRF2BP2 ISG15 ITGA5 ITGA6 ITGAV ITGB1 ITGB1BP1 ITGB3BP ITGB6 ITGB8 IVNS1ABP JMJD1C JUN JUP KANSL1L KARS1 KBTBD2 KCNJ16 KCNQ1 KHDRBS1 KIAA1217 KIN KLF5 KLF6 KLHL9 KLRC4-KLRK1 KLRK1 KMT2C KNOP1 KPNA2 KPNA4 KRT18 KRT19 KRT23 KRT7 KRT8 KRTCAP3 KYAT3 LAD1 LAMB2 LAMB3 LAMC2 LAMP2 LAPTM4B LARP1 LASP1 LCLAT1 LCN2 LDAF1 LDHA LETM1 LGALS3 LGALS4 LGALS9 LIPA LIPH LMO7 LONP2 LRG1 LRP10 LRRC1 LRRC59 LRRC75A LRRFIP1 LSM12 LSM14A LSR LUC7L2 LY6E LYPD1 M6PR MACC1 MAL2 MANBAL MAP1LC3B MAP3K1 MAP3K12 MAP3K20 MAP4K5 MAP7 MAPK1 MAPK6 MARCKSL1 MBOAT1 MCEE MCU MDK MEA1 MED23 MED6 METAP2 METTL26 METTL9 MEX3D MFAP1 MGST2 MICOS10 MIDN MIEN1 MIER1 MIF4GD MKKS MKNK2 MKRN1 MLEC MMACHC MMP7 MOB4 MORN2 MPC2 MPHOSPH6 MPV17 MPZL2 MRPL1 MRPL13 MRPL18 MRPL19 MRPL2 MRPL22 MRPL32 MRPL35 MRPL45 MRPL51 MRPL58 MRPL9 MRPS12 MRPS17 MRPS18B MRPS2 MRPS22 MRPS33 MRPS35 MRPS5 MRPS6 MRPS9 MT1B MT1F MT1G MT1H MT2A MTF2 MTHFS MTIF2 MTMR12 MTRES1 MUC20 MYL12B MYL6 MYO5B MYO5C MYOF MYRF MZT2A NAE1 NAMPT NBAS NBN NBR1 NCK2 NCMAP NCOA3 NCOA4 NCOA7 NDFIP2 NDUFA1 NDUFA11 NDUFA13 NDUFA3 NDUFA6 NDUFAF3 NDUFB11 NDUFB2 NDUFB3 NDUFB7 NDUFB9 NDUFC2 NDUFS4 NDUFS5 NDUFV1 NDUFV3 NECTIN4 NEDD9 NEK1 NELFCD NET1 NF2 NFIA NFIB NFIL3 NFKBIZ NHERF1 NHSL1 NHSL3 NINJ1 NIPSNAP2 NME4 NME7 NMI NMRAL1 NOC2L NOCT NOP16 NOTCH2 NPEPPS NR1H4 NRAS NSMCE2 NSMCE3 NT5C NT5C2 NTAN1 NUBP1 NUDT14 NUDT5 NUDT7 NUMB NUP37 NUP43 NUP50 NUP54 NXF1 OGA ONECUT1 ONECUT2 OPTN ORC3 ORMDL1 OSBPL9 OSTF1 P2RX4 PAAF1 PAFAH1B1 PARD6B PARP6 PATJ PBX3 PCBD1 PCBP1 PCBP2 PCCA PDAP1 PDE5A PDGFC PDGFD PDHA1 PDIA4 PDLIM1 PDLIM3 PDLIM5 PDP1 PDXDC1 PDZK1IP1 PEA15 PEDS1 PERP PET100 PEX11A PEX7 PFDN1 PFKFB3 PFKP PGAM5 PGCKA1 PHACTR4 PHB1 PHF11 PHF20 PHF3 PHYH PI3 PICALM PIGR PIK3AP1 PINK1 PIP4K2A PKN2 PLAUR PLD1 PLEKHJ1 PLPP2 PLSCR3 PMEPA1 PNPLA8 PNRC1 POLE4 POLR1C POLR1D POLR2B POLR2J POLR3K PON2 PPA2 PPCS PPIE PPIG PPIL1 PPL PPM1A PPM1G PPP1CB PPP1R10 PPP1R11 PPP1R14B PPP2R5A PPP2R5D PPP2R5E PRDX3 PRG4 PRKAA1 PROM1 PRPF18 PRPF38A PRPF38B PRSS23 PSENEN PSMA7 PSMB8 PSMC2 PSMC4 PSMC6 PSMD9 PSME3 PSMG1 PSMG2 PTBP1 PTP4A1 PTPN4 PTPRF PTPRK PUDP PUM1 PVR PYCARD RAB11B RAB25 RAB2A RAB32 RAB5IF RAB6A RAB8A RALB RAP1GAP RAP2B RARS1 RASEF RASSF4 RBBP4 RBM26 RBM47 RBM8A RBP1 RBX1 RC3H1 RCN2 RDH10 RDX REEP5 REST RETREG3 RFC4 RHOB RHOC RHOT1 RHPN2 RIMOC1 RMDN1 RNF10 RNF128 RNF19A RNF4 RNF7 RNMT RPAP2 RPIA RPL11 RPL19 RPL23 RPL36A RPL38 RPL39L RPS19BP1 RRAS RTF2 RTRAF RYK S100A10 S100A11 S100A13 S100A14 S100A16 S100A6 SAT1 SCAF11 SCAMP3 SCARB2 SCNN1A SCRN3 SCTR SDC1 SDC4 SDCBP SDCBP2 SDHA SDHD SEC11A SEC61A2 SEL1L3 SELENOP SELENOW SEMA5A SEMA6A SERBP1 SERF2 SERINC2 SERINC5 SERPINA1 SERPINA5 SERPINA6 SERPINB9 SERPING1 SERTAD1 SFPQ SFRP5 SFT2D2 SFTA2 SFXN4 SGK1 SH3RF1 SH3YL1 SHC1 SHOC2 SHTN1 SIGMAR1 SKA2 SKP1 SLC12A2 SLC15A1 SLC15A4 SLC16A7 SLC20A1 SLC25A24 SLC25A3 SLC28A3 SLC30A5 SLC34A2 SLC35A1 SLC35F2 SLC35F5 SLC38A1 SLC38A2 SLC39A11 SLC3A1 SLC44A2 SLC44A4 SLC4A1AP SLC4A4 SLC66A3 SLK SLMAP SLPI SMAD2 SMAD3 SMARCA5 SMC3 SMC5 SMNDC1 SMUG1 SMURF2 SNAPIN SNRPB2 SNRPD1 SNX10 SNX4 SNX5 SNX6 SNX7 SNX9 SOD1 SORBS2 SOS2 SOX4 SOX9 SP100 SP110 SPATA13 SPG21 SPINT1 SPP1 SPR SPRYD4 SPTBN1 SPTSSA SQLE SRP14 SRPK1 SRSF2 SRSF9 SSU72 ST14 ST20-MTHFS STAG2 STAP2 STAT6 STK17A STK38 STK38L STRAP STRN3 STX7 STXBP3 SUB1 SUCLG2 SUMF1 SUMF2 SUMO1 SUMO2 SUSD6 SVBP SVIL SYNC SYNGR2 SYNJ2BP TACC1 TACSTD2 TAF10 TAF5 TAMM41 TAPBP TBC1D7 TBC1D8 TCEA3 TCF25 TCIM TCN1 TDG TES TESC TEX264 TFPI2 TGIF1 TGM2 THOC2 THRAP3 THUMPD1 THUMPD3 TIAL1 TIMM10 TIMM13 TIMM23 TINAGL1 TIPARP TJP1 TJP2 TM2D1 TM4SF1 TM9SF1 TMA16 TMA7 TMC4 TMC5 TMED1 TMEM11 TMEM120A TMEM123 TMEM126A TMEM134 TMEM144 TMEM205 TMEM208 TMEM243 TMEM267 TMEM37 TMEM87B TMSB10 TMSB4X TNFAIP2 TNFRSF21 TNFSF10 TNKS2 TNS1 TOMM6 TOP1 TP53 TP53I3 TPD52L1 TPGS2 TPI1 TPM1 TRA2A TRAM1 TRAP1 TRAPPC1 TRIB1 TRIM5 TRIM59 TRIP11 TRIP12 TRIP4 TRPT1 TRPV6 TSG101 TSPAN14 TSPAN6 TSPAN8 TST TSTD1 TTC39C TUBA1C TUFT1 TXN TXNIP TXNL4A TXNRD1 UAP1 UBA1 UBA3 UBA52 UBAC1 UBD UBE2B UBE2G1 UBE2Z UBL5 UBLCP1 UBQLN2 UFL1 UFSP2 UGCG UGP2 UGT2A3 UGT2B15 UPF2 UPP1 UQCC2 UQCR10 UQCR11 UQCRB UQCRC2 UQCRFS1 UQCRH UQCRHL USP15 USP4 USP53 USP8 USP9X VAMP8 VCAM1 VDAC1 VEZT VMP1 VNN1 VPS26A VPS29 VPS41 VPS4A VSIG10 VTA1 VTCN1 VTI1B WBP1 WBP2 WDR45B WDR48 WDR75 WDR83 WDR83OS WEE1 WFDC2 WSB1 WTAP WWTR1 YIPF1 YTHDF2 YTHDF3 YWHAB YY1 ZBTB20 ZBTB41 ZBTB44 ZDHHC13 ZFHX3 ZFP36 ZFX ZHX2 ZMPSTE24 ZMYM4 ZNF165 ZNF195 ZNF217 ZNF277 ZNF281 ZNF410 ZNF608 ZNF644 ZNF652 ZNF664 ZNG1A ZNG1B ZNG1E

Column: mmc3.xlsx-mesenchymal_cells-Unnamed_2; mmc3.xlsx-mesenchymal_cells-Unnamed_16
Genes (1147): A2M ABCA1 ABCF2 ABHD16A ACBD6 ACIN1 ACO2 ACOT9 ACSL3 ACSL4 ACTA2 ACTN1 ACTR1A ACVR2A ACYP2 ADAM19 ADAMTS12 ADAMTS2 ADAMTS4 AEBP1 AFAP1L2 AGBL5 AGPS AHNAK AHR AIMP2 AK2 AKAP13 AKR1A1 ALAS1 ALDH16A1 ALDH1L2 ALG5 ALG8 ALKBH7 AMOTL1 AMPH ANAPC10 ANGPTL4 ANO6 ANTXR1 ANTXR2 ANXA1 ANXA5 AP2M1 AP2S1 AP3M2 APEH APTX ARF4 ARF5 ARF6 ARFGAP2 ARFGAP3 ARGLU1 ARHGAP1 ARHGDIB ARID5B ARIH2 ARL2 ARL3 ARL4C ARL5A ARMC9 ARNT ARPC2 ARPC4 ASB8 ASCC1 ASNS ATIC ATL3 ATM ATP6V1D ATXN2 ATXN3 AUP1 AXL AZI2 B3GALNT2 B3GAT3 B4GALT1 B4GALT3 BABAM2 BAG2 BASP1 BAX BAZ1B BBS4 BBX BCAP29 BCAS2 BCAT1 BCL6 BECN1 BGN BIRC6 BLOC1S2 BLOC1S3 BMP1 BMP2 BMP8A BMPR2 BNIP2 BRMS1 BSDC1 BST2 BTN2A1 BUB3 C11orf96 C19orf53 C1QBP C1R C1S C1orf54 C1orf56 C3orf38 C5orf15 C6orf89 CALCOCO2 CALD1 CALU CAMSAP2 CANX CAP1 CAPN1 CAPN2 CAPZB CARHSP1 CASP2 CASP4 CAV1 CAVIN1 CAVIN3 CCDC102B CCDC124 CCDC50 CCDC80 CCN1 CCNB1IP1 CCNC CCND2 CCNG1 CCNI CCNL2 CCT3 CCT4 CCT5 CCT8 CD248 CD276 CD82 CDC123 CDC42SE1 CDH11 CDK13 CDK5RAP3 CDK6 CDKAL1 CDKN1A CEMIP2 CENPW CERCAM CERS5 CFH CFL1 CGRRF1 CHCHD3 CHMP3 CHORDC1 CHPF CHSY1 CIAO1 CIAPIN1 CINP CISD3 CKS2 CLIC4 CLVS1 CMBL CNIH1 CNIH4 CNN2 CNOT1 CNOT2 CNOT8 CNPY4 CNRIP1 COA1 COG2 COG5 COL12A1 COL15A1 COL18A1 COL1A1 COL1A2 COL3A1 COL4A1 COL4A2 COL5A1 COL5A2 COL6A1 COL6A2 COL6A3 COLGALT1 COMMD5 COMMD6 COMMD9 COPA COPB1 COPS6 COPS8 COQ4 COQ9 CPSF2 CREB3L2 CREBBP CRISPLD2 CRTAP CS CSGALNACT2 CSNK1E CSNK1G3 CSNK2B CSRP1 CSTF3 CTCF CTDSP2 CTHRC1 CTSB CTTN CUL1 CUL2 CWC25 CYB561D2 CYB5B CYBRD1 CYCS CYGB CYLD CYREN DAD1 DAP3 DCAF6 DCBLD2 DCN DCPH1 DCTD DDHD2 DDIT3 DDIT4 DDR2 DDX1 DDX17 DDX18 DDX21 DDX42 DDX47 DEGS1 DHX15 DHX29 DIMT1 DKK3 DLC1 DLG5 DMAC1 DMTF1 DNAJA1 DNAJB14 DNAJB4 DNAJC1 DNAJC13 DNAJC16 DNAJC17 DNAJC19 DNAJC7 DNM1L DNMT1 DPCD DPM3 DPYSL2 DRAM1 DRG1 DUT DYNC1H1 DYNC1I2 DYNLL1 DYNLT1 DYRK2 EBF1 ECD ECM1 ECPAS EDARADD EDEM1 EDF1 EDNRA EEF1A1 EEF1AKMT1 EEF1B2 EEF1D EGR3 EHD2 EIF1AY EIF2A EIF2S2 EIF2S3 EIF3B EIF3E EIF3F EIF3I EIF4A1 EIF4B EIF4E2 ELF2 EMC1 EMC4 EMC6 EMC7 EMG1 EML4 EMP1 EMP3 ENC1 ENO1 EPRS1 EPS8 ERGIC2 ESYT1 ETHE1 ETV5 ETV6 EXOSC1 EXOSC7 F2R FADS1 FADS2 FAM114A1 FAM204A FAM216A FAM32A FAP FAS FASTKD4 FAT1 FBLIM1 FBN1 FBXL5 FBXO22 FDFT1 FDPS FHL2 FHL3 FKBP10 FKBP14 FKBP7 FKBP9 FLAD1 FLII FMOD FN1 FNBP4 FNDC3B FNTA FOS FOXF1 FRMD6 FSTL1 FUCA2 FYN G6PC3 GADD45GIP1 GALK2 GANAB GAPVD1 GBP1 GCOM1 GDI1 GEMIN6 GFPT1 GFPT2 GGNBP2 GID8 GLIPR1 GLIPR2 GLT8D1 GMFG GMPS GNAI3 GNB4 GNG11 GNPAT GOLGA3 GOLT1B GPAA1 GPATCH4 GPBP1L1 GPC6 GPD1L GPI GPNMB GPS2 GPX1 GPX7 GPX8 GRB2 GRN GSTO1 GTF2E1 GTF3C3 GTPBP2 GTPBP4 GUCY1B1 GUK1 H2BC5 HADHA HARS1 HAS2 HAT1 HDLBP HEBP2 HECA HERPUD1 HEYL HINT2 HM13 HMGB3 HMGCS1 HMGN1 HMOX2 HNRNPA2B1 HNRNPAB HNRNPLL HNRNPU HP1BP3 HSD11B1 HSD17B10 HSD17B12 HSP90B1 HSPA13 HSPA5 HTATIP2 HTRA1 HYCC1 HYPK IARS1 ID3 IDH3A IER2 IFI16 IFI27L1 IFIT3 IFITM1 IFITM3 IFT43 IGFBP4 IGFBP5 IGFBP7 IK ILF2 ILK IMP4 IMPA2 INHBA INSIG1 IPO5 IREB2 IRF1 ISG20 ISLR ITGA1 ITPR3 ITPRIPL2 JAG1 JMJD8 KANK2 KCNE4 KCTD10 KDELR2 KDELR3 KDM1A KGD4 KLF9 KLHL20 KLHL42 KMT5A KPNA6 KPNB1 KRR1 KXD1 LAMA4 LAMB1 LAMC1 LBH LDHB LDLR LEO1 LGALS1 LGALS3BP LGMN LHFPL2 LIMA1 LIMS1 LITAF LMAN2 LMBRD2 LOX LOXL2 LPIN1 LPIN2 LPP LRATD1 LRP12 LRRC8A LSM10 LTAP1 LTBP1 LTBP2 LTBR LUM LXN LYRM4 MACF1 MACROH2A1 MAD2L1BP MAGOH MAK16 MALSU1 MANF MAP2K1 MAP4 MAP4K4 MARCKS MAT2B MBD4 MBTPS1 MCL1 MCM7 MCTS1 MDH1 MDH2 MDM2 MED1 MED10 MED11 MED19 MEIS1 MEMO1 METAP1 METTL17 MFAP2 MFAP4 MFF MFSD1 MGP MGST3 MIB1 MICAL2 MIF MLF2 MMADHC MMP1 MMP14 MMP2 MOB1A MOB3A MORC3 MORF4L2 MOSPD1 MRFAP1L1 MROH8 MRPL14 MRPL21 MRPL27 MRPL34 MRPL36 MRPL37 MRPL40 MRPL42 MRPL52 MRPL53 MRPL57 MRPS10 MRPS15 MRPS21 MRPS24 MRPS27 MRPS34 MSC MSMO1 MSN MSRB3 MT1E MTCH2 MTDH MTG1 MTHFD2 MTPAP MTREX MXRA8 MYADM MYC MYH9 MYL12A MYL9 MYLK MYO10 MYO1E NAA15 NACA NACA2 NANS NAP1L4 NAV1 NBPF10 NDUFA10 NDUFAF2 NDUFAF4 NDUFAF8 NDUFB10 NDUFS6 NECAP1 NEIL2 NFIC NGDN NIBAN1 NID1 NID2 NIFK NKIRAS2 NME1 NME1-NME2 NME2 NNT NOL11 NOLC1 NOP10 NOPCHAP1 NOTCH3 NPDC1 NPM1 NPRL2 NQO1 NQO2 NR4A1 NREP NRIP1 NRP1 NRSN2 NSDHL NT5DC2 NTMT1 NUDT19 NUP58 NUP93 NUPR1 OAF OARD1 OGFOD1 OPN1SW ORMDL2 OST4 OSTC OXA1L P2RY11 P3H1 P3H4 P4HA2 PABPC1 PAG1 PALM2AKAP2 PAPOLA PARK7 PARP14 PARVA PBDC1 PBRM1 PCID2 PCOLCE PCYOX1 PDCD5 PDCD6IP PDE6D PDE8A PDGFA PDGFRB PDIA3 PDIA6 PDLIM7 PELO PEX11B PFN1 PGAM1 PGD PGLS PHAF1 PHC1 PHC2 PHF20L1 PHGDH PHLDA1 PHLDB1 PHPT1 PIGC PIKFYVE PISD PITPNB PITRM1 PKM PLAT PLEKHO1 PLGRKT PLIN2 PLOD1 PLP2 PLPP1 PLRG1 PLS3 PLSCR4 PMP22 PMS1 PNMA1 POGLUT1 POLD4 POLE3 POLK POLR1G POLR2D POLR2E POLR2F POLR2G POLR2L POMP POP4 PPFIBP1 PPHLN1 PPIB PPIC PPP1R15A PPP4R1 PPP6R3 PRDM1 PRDX1 PRDX6 PRELID1 PRKD3 PRKDC PRKRA PRMT1 PRPF3 PRPF40A PSAT1 PSMA3 PSMA4 PSMA6 PSMB2 PSMB6 PSMC3 PSMC5 PSMD2 PSMD6 PSMD7 PSMD8 PSME2 PSMF1 PTGFRN PTPA PTPN12 PTPRE PTPRS PTRH2 PTRHD1 PTTG1 PUM3 PXDN PXK PYROXD1 QKI RAB12 RAB31 RAB3GAP1 RAB3GAP2 RAB9A RACK1 RAD50 RAE1 RAI14 RALA RALBP1 RAN RAP1B RAP2C RAPH1 RASA1 RBM14-RBM4 RBM22 RBM39 RBM4 RBM48 RBMS1 RCN3 RDH11 RECQL RELL1 REXO2 RFLNB RHOQ RLIG1 RNF103-CHMP3 RNF114 RNF115 RNF14 RNF213 RNF24 RNF6 RNFT1 RNH1 RNPS1 ROCK2 RPF2 RPL10 RPL10A RPL13 RPL18 RPL18A RPL21 RPL22L1 RPL26 RPL27 RPL28 RPL30 RPL31 RPL34 RPL35 RPL35A RPL37 RPL37A RPL39 RPLP1 RPLP2 RPN2 RPP21 RPS10 RPS11 RPS13 RPS14 RPS15 RPS15A RPS16 RPS18 RPS19 RPS23 RPS25 RPS27 RPS27A RPS28 RPS29 RPS3 RPS3A RPS4X RPS4Y1 RPS5 RPS6 RPS7 RPS8 RPSA RSL1D1 RSU1 RUNX1 RUVBL2 RWDD3 S1PR2 SAMD8 SAR1A SARNP SCFD1 SCML1 SCPEP1 SCRG1 SDC2 SDF2 SDHB SEC13 SEC23A SEC23IP SEC31A SELENOH SERINC3 SERPINE1 SERPINE2 SERPINF1 SERPINH1 SERTAD3 SF3A3 SFRP2 SGPL1 SH2B3 SH3BGRL3 SH3GL1 SH3KBP1 SHISA5 SIAE SLC12A6 SLC16A1 SLC1A5 SLC25A1 SLC25A46 SLC2A3 SLC31A1 SLC35F6 SLC39A10 SLC3A2 SLC71A1 SLC71A2 SLFN5 SLIRP SMARCC2 SMCHD1 SMIM20 SMIM3 SMU1 SNAI1 SNAI2 SNAPC5 SND1 SNRPB SNRPC SNRPD2 SNRPF SNRPG SNUPN SNW1 SNX1 SNX2 SNX22 SNX27 SOCS2 SPAG7 SPAG9 SPARC SPATS2L SPCS1 SPCS3 SPIDR SPON2 SPPL2A SPTLC1 SRA1 SRPRB SRPX2 SRR SRRM2 SSH1 SSNA1 SSR1 SSR3 SSRP1 ST3GAL1 STAM STAM2 STAU1 STC1 STEAP1 STEAP2 STK17B STK24 STMP1 STOM STUB1 SUDS3 SUGP2 SULF1 SUPT16H SUPT5H SUPT7L SYPL1 SYT11 TAB2 TAF13 TAGLN TAGLN2 TAOK3 TARS1 TAX1BP3 TBC1D15 TBCCD1 TBCE TBK1 TBPL1 TBX3 TCEA1 TCEAL7 TCF12 TCTN1 TCTN3 TDO2 TEAD2 TECR TEX30 TFPI TGFB1I1 TGFB3 TGFBI TGFBR1 TGFBR2 TGOLN2 THBS2 THY1 TIMM17A TIMM17B TIMM21 TIMM8B TIMMDC1 TIMP1 TIMP2 TIMP3 TIPRL TLE3 TLN1 TM9SF2 TMBIM6 TMED3 TMED5 TMEM140 TMEM147 TMEM14C TMEM165 TMEM167B TMEM179B TMEM18 TMEM219 TMEM222 TMEM242 TMEM248 TMEM263 TMEM39A TMEM43 TMEM45A TMEM50A TMEM98 TMTC3 TNFAIP1 TNFAIP6 TNFRSF1A TNIP1 TNS3 TOMM20 TOMM7 TOX4 TPBG TPM2 TPM4 TPP2 TPSG1 TPST2 TRIAP1 TRIB3 TRIM26 TRIM39-RPP21 TRIM8 TRMT10C TRPS1 TSC1 TSC22D2 TSEN15 TSLIG1 TSLIG2 TSPO TSR1 TTC1 TTI2 TUBB6 TULP3 TUT7 TXNDC15 TXNDC17 TYW3 UACA UBB UBE2F UBE2Q2 UBE2W UBE4A UBL7 UBR1 UBR5 UBXN1 UGGT2 UNC5B UQCRC1 URM1 USE1 USO1 USP22 USP7 UTP11 VAMP5 VAT1 VBP1 VCAN VCF1 VCL VGLL4 VIM VPS28 VSTM4 WARS1 WASHC5 WBP1L WDFY1 WDR1 WDR11 WDR36 WDR41 WDR43 WDR45 WIPI1 WNT5A XAF1 XPNPEP1 XPOT XRN2 XYLT2 YAP1 YARS1 YIF1A YPEL5 YTHDC1 YWHAZ ZBED5 ZBTB38 ZC2HC1A ZC3H13 ZC3H8 ZEB1 ZEB2 ZFAND2B ZNF286A ZNF326 ZNF518B ZNF532 ZNF622 ZNF655 ZNHIT1 ZNHIT3 ZXDC ZYX

Column: mmc3.xlsx-cell_type_specific-Unnamed_1
Genes (174): AARS1 ABCA5 ABCB7 ABCC8 ABRACL ACAT1 ACSL1 ADCYAP1 ADH5 ANO5 APMAP APPL2 ARG2 ARL14EP ATXN7L3B B3GNT5 BCS1L BHLHE41 BMI1 BNIP3L BPNT1 BRD7 BRI3 BTBD3 BTG3 CADM1 CASR CD200 CDCP1 CDKN1C CEPT1 CFAP36 CHM CIROZ CLASP2 CLGN CLNS1A CNP CPD CYYR1 DAPL1 DDX50 DHX40 DLK1 DNAJB9 DPP6 EDN3 EIF5A2 ELAVL4 ELMO1 ELOVL5 ENO2 ENPP5 ENTPD3 ERICH5 ERO1B ETNK1 EXOC2 EXOSC5 FAM91A1 FBXO3 G6PC2 GEM GRB10 GSN H4C2 HADH HERC1 HIPK1 HOPX HSD17B4 IAPP ICA1L ID1 ING2 INS INS-IGF2 INSM1 JARID2 KCNK16 KPNA5 LNPK MAST3 MIS18A MMGT1 MPP1 MRPL49 MTURN MYCBP2 MZT1 NCBP2 NME5 NMT1 NPTX2 NUDCD3 ODR4 OXR1 PAPSS2 PCDHA1 PCDHA10 PCDHA11 PCDHA12 PCDHA13 PCDHA2 PCDHA3 PCDHA4 PCDHA5 PCDHA6 PCDHA7 PCDHA8 PCDHAC1 PCDHAC2 PFKFB2 PFKM PIAS1 PIR PLCB4 PLCXD3 PLEKHA6 PRMT2 PTEN RAD17 RMND5A RNF187 ROBO1 ROBO2 RRAGD RSBN1 RTCA RUNX1T1 RWDD2B SAMD11 SCAF8 SCCPDH SCG3 SCGN SERINC1 SHISAL2B SIPA1L2 SLC25A12 SLC25A36 SLC39A6 SLC6A6 SNRNP35 SPOP SS18 STAU2 STX1A SUSD4 SYT13 SYT4 SYT7 TANGO2 TBC1D20 TBC1D24 TCF4 TENT5C TERF2IP TFF3 TMEM209 TRIQK TSPAN1 TXLNA UNC80 USP11 VEGFA VOPP1 VWA5A XPC YIPF5 ZDHHC4 ZFP36L2 ZNF226 ZNF91

Column: mmc3.xlsx-cell_type_specific-Unnamed_2
Genes (72): APPL1 BET1 BMERB1 CACNA2D3 CALB1 CARTPT CASP3 CEP126 CHN2 CMTM8 CNTRL CRMP1 CRYGD DAPK1 DDB1 DDR1 DUSP3 EGR1 ETV1 FGFR1 FOSB GOSR1 HCFC2 HPF1 ID2 INA JUNB KIAA0319 LENG9 LSMEM2 MAP6 MAPRE2 MBNL1 MCFD2 MDFIC MEIS2 MICU2 MSL3 NICOL1 NKAP NKTR NOL7 NPFFR2 NR4A2 OPA1 PCDH10 PCSK1N PDZD8 PEG10 PHLDB2 PPY PTP4A3 RAB29 RAD23B RNF149 RPE SERTM1 SQSTM1 SRFBP1 STARD3NL STMN2 THSD7A TM7SF3 TMEM47 TMEM50B TRAPPC5 TTC19 TTC32 UBQLN1 UGT2B4 XPR1 ZNF280D

Column: mmc3.xlsx-cell_type_specific-Unnamed_3
Genes (10): AMFR ASXL1 LEPR PCP4 RBP4 RGS2 SEC11C SST TRAPPC14 YAF2

Column: mmc3.xlsx-cell_type_specific-Unnamed_4
Genes (80): AADAC ALB ALDOB AMY2A ANPEP BBIP1 BLNK C3 CATSPERB CEL CELA2A CELA2B CELA3A CELA3B CLPS COXFA4L3 CPA1 CPA2 CPB1 CTRB1 CTRB2 CTRC CTRL CUZD1 CXCL12 CXCL17 F3 FGL1 GLUL GP2 GSTA2 HAMP HSPB1 IFI27 IL32 INSR KLK1 LGALS2 LRRC32 LYZ MECOM MGST1 MUC1 OLFM4 PABPC4 PDCD4 PDIA2 PLA2G1B PNLIP PNLIPRP1 PNLIPRP2 PRRX1 PRSS1 PRSS2 PRSS3 PRSS8 RARRES2 RCC1 REG1A REG1B REG3A REG3G RNASE1 RPL13A RPS12 RPS2 RRBP1 SAA1 SERPINA3 SERPINA4 SERPINB1 SERPINI2 SLC25A37 SPINK1 SPX SYCN TC2N THBS1 YBX3 ZFP36L1

Column: mmc3.xlsx-cell_type_specific-Unnamed_5
Genes (239): ABCC3 ACTN4 AFMID AGR3 AK1 AKAP7 AKR1C1 ALDH1A3 ALDH3A2 AMBP ANXA2 ANXA3 ANXA4 ANXA9 APCS AQP1 ASS1 ATF3 ATP1B1 ATP1B3 ATP5F1C ATP5MC3 ATP5PF ATP5PO BCL10 BDH2 BICC1 CA2 CALR CAPN12 CARD16 CASP1 CAST CAV2 CCDC167 CCDC73 CCL2 CCL20 CCN2 CD151 CD24 CD44 CD47 CD59 CD74 CDC42EP1 CEACAM6 CEACAM7 CFTR CHI3L1 CLDN1 CLDN10 CLDN23 CNN3 COX6B1 COX7B COX7C COXFA4 CRP CRYAB CTNNB1 CTSD CTSH CXCL1 CXCL6 DAB2 DEFB1 DSC2 DST E2F5 EDN1 EIF2S1 EIF3M EIF5A ENAH ENG FAM3B FILIP1L FKBP1A FLRT2 FMNL2 FRMD8 FXYD2 GBP3 GGT1 GJA1 GMNN GNL3L GPR39 GPX2 GRHL2 GSTP1 GYPC HES1 HIF1A HKDC1 HLA-B HLA-DRA HLA-DRB1 HNF1B HOMER2 HSD17B2 HSPB8 IFITM2 IFNGR2 IGFBP6 ITGA5 ITGB1 ITGB6 ITGB8 JUP KANSL1L KCNJ16 KCNQ1 KIAA1217 KLF5 KLF6 KPNA4 KRT18 KRT19 KRT23 KRT7 KRT8 KRTCAP3 KYAT3 LAD1 LAMB2 LAMB3 LAMC2 LCN2 LDAF1 LDHA LGALS3 LGALS4 LGALS9 LMO7 LYPD1 MACC1 MAP3K12 MAP3K20 MEX3D MMP7 MT1F MT1H MUC20 MYL12B MYOF NCOA7 NDUFB3 NDUFS5 NECTIN4 NFIA NFIB NFKBIZ NME7 NOTCH2 NR1H4 NTAN1 PCBP2 PDGFC PDLIM3 PDP1 PDZK1IP1 PI3 PIGR PIK3AP1 PINK1 PLPP2 PMEPA1 PROM1 PTPRF PYCARD RBM8A RBP1 RCN2 RHOC RHPN2 RPL39L S100A10 S100A11 S100A13 S100A14 S100A16 S100A6 SAT1 SCTR SDC1 SDC4 SDCBP2 SEL1L3 SEMA6A SERPINA1 SERPINA5 SERPING1 SFRP5 SFTA2 SGK1 SLC12A2 SLC15A1 SLC28A3 SLC34A2 SLC38A1 SLC3A1 SLC4A4 SLC66A3 SLPI SMAD3 SOX4 SPP1 SPTBN1 ST14 STAT6 STK38 SVIL TACSTD2 TAF5 TCEA3 TCN1 TES TFPI2 TGIF1 TINAGL1 TM4SF1 TMEM243 TMSB10 TMSB4X TNFAIP2 TP53I3 TPM1 TSPAN8 UGCG UGT2B15 UQCRH VCAM1 VNN1 VTCN1 WFDC2 ZBTB20 ZNF217

Column: mmc3.xlsx-cell_type_specific-Unnamed_6
Genes (341): A2M ABCA1 ACOT9 ACTA2 ACTN1 ADAM19 ADAMTS12 ADAMTS2 ADAMTS4 AEBP1 AFAP1L2 AHNAK AHR AKAP13 ALDH1L2 AMOTL1 ANO6 ANTXR1 ANTXR2 ANXA1 AP2M1 AP2S1 AP3M2 ARF4 ARHGDIB ARL4C ARMC9 ARPC2 ATL3 AXL B4GALT1 BASP1 BCAT1 BGN BMP1 BMP8A BNIP2 BST2 C11orf96 C1R C1S C1orf54 CALD1 CALU CAP1 CAPZB CASP4 CAV1 CAVIN1 CAVIN3 CCDC102B CCDC80 CD248 CD276 CDH11 CFH CHSY1 CKS2 CLIC4 CNN2 COL12A1 COL15A1 COL18A1 COL1A1 COL1A2 COL3A1 COL4A1 COL4A2 COL5A1 COL5A2 COL6A1 COL6A2 COL6A3 COLGALT1 CRISPLD2 CRTAP CSGALNACT2 CTHRC1 CTSB CYBRD1 CYGB DCBLD2 DCN DDR2 DIMT1 DKK3 DLC1 DNAJB4 DRAM1 DYRK2 EBF1 ECM1 EDEM1 EDNRA EHD2 EMC1 EML4 EMP1 EMP3 ENC1 EPS8 F2R FADS1 FADS2 FAM114A1 FAP FAS FASTKD4 FAT1 FBN1 FHL2 FHL3 FKBP10 FKBP14 FKBP7 FKBP9 FMOD FN1 FOXF1 FRMD6 FSTL1 FYN GBP1 GFPT2 GLIPR1 GLIPR2 GMFG GNB4 GNG11 GPC6 GPNMB GPX8 GSTO1 GTPBP2 HARS1 HAS2 HECA HEYL HSD11B1 HSPA5 HTRA1 HYCC1 IARS1 ID3 IFI16 IFITM1 IFITM3 IGFBP4 IGFBP5 IGFBP7 ILK INHBA IRF1 ISG20 ISLR ITGA1 ITPRIPL2 JAG1 KANK2 KCNE4 KCTD10 KDELR3 KLF9 LAMA4 LAMB1 LAMC1 LDHB LGALS1 LHFPL2 LIMS1 LITAF LOX LOXL2 LRP12 LRRC8A LTBP1 LTBP2 LUM LXN MAP4 MAP4K4 MFAP2 MFAP4 MGP MICAL2 MMP1 MMP14 MMP2 MOB3A MOSPD1 MSC MSN MSRB3 MTHFD2 MXRA8 MYADM MYC MYH9 MYL12A MYL9 MYLK MYO10 MYO1E NFIC NIBAN1 NID1 NID2 NOTCH3 NQO1 NREP NRP1 NTMT1 NUPR1 OAF P3H1 P4HA2 PAG1 PALM2AKAP2 PARVA PCOLCE PDGFA PDGFRB PDLIM7 PELO PHGDH PHLDA1 PHLDB1 PLAT PLEKHO1 PLIN2 PLOD1 PLPP1 PLS3 PLSCR4 PMP22 POLR1G PPFIBP1 PPIC PRDM1 PSAT1 PTGFRN PTPA PTPN12 PTPRE PXDN QKI RAB31 RAI14 RALA RBMS1 RCN3 RECQL RELL1 RFLNB RNF24 RSU1 RUNX1 S1PR2 SCML1 SCRG1 SDC2 SEC23A SERPINE1 SERPINF1 SERPINH1 SFRP2 SH2B3 SH3BGRL3 SH3GL1 SH3KBP1 SLC16A1 SLC1A5 SLC2A3 SLFN5 SMIM3 SNAI1 SNAI2 SOCS2 SPARC SPATS2L SPON2 SRPX2 SSH1 SSRP1 STC1 STEAP1 STK17B STOM SULF1 TAF13 TAGLN TAX1BP3 TBCCD1 TBX3 TCEAL7 TDO2 TFPI TGFB1I1 TGFB3 TGFBI TGFBR2 THBS2 THY1 TIMM17A TIMP1 TIMP3 TLE3 TLN1 TMEM43 TMEM45A TMEM98 TMTC3 TNFAIP6 TNS3 TPBG TPM2 TPM4 TRIB3 TRPS1 TUBB6 TULP3 UACA UNC5B UTP11 VAMP5 VCAN VCL VIM VSTM4 WARS1 WBP1L WDR41 WDR45 WIPI1 WNT5A XAF1 XPOT ZEB1 ZEB2 ZNF532 ZYX

Column: mmc8.xlsx-Up_in_T2D_beta-Table_S8_related_to_Figure_4B_Lists_of_genesets_gene_categories_that_were_found_up_and_down_regulated_in_T2D_as_compared_with_adult_non_diabetic_beta_cells
Caption: Table S8Related to Figure 4B. Lists of gene sets that were found up- and downregulated in T2D as compared with adult non-diabetic β-cells
Genes (160): ABL1 ACSM1 ACTA2 ADCY5 AHNAK APOL1 ARRDC2 ATP6V1G2 B2M B3GALT4 B3GNT3 BBLN BCHE C14orf93 C1orf54 CABLES2 CAPS CDC42 CFB CHST8 CKS2 CLDN7 CLEC4A CLPTM1 COX15 CSNK1A1L CTDSP1 CTSB CYSTM1 DBNDD1 DDA1 DKK3 DNAJB7 DOC2A DPP10 DSC2 EFCAB5 EGR2 EIF5A ELFN2 FAP FFAR1 FNBP1L FTH1 GALE GBP3 GGA3 GJB1 GMEB1 GPAM GULP1 HFE HLA-C HLA-G HSD11B1 HSP90AA1 HSPA1B IGSF21 IGSF5 INO80E INSYN2A IPO4 IRAK2 ITGB5 ITPKC JUNB KDF1 KMO KRT19 LMNB2 LPAR2 LRRC57 MAP6 MARCKSL1 MINDY3 MIOS MMP16 NAT14 NCMAP NDUFA1 NENF NFIB NLE1 NLN NOTCH2 NR2F6 NTRK2 NUDT1 NXT2 OAS3 PALB2 PDE7A PDXDC1 PHLPP1 PI4K2B PLEKHA8 PLOD1 PLXNB2 PMPCA POLR1E PPM1F PPP2R2B PRKD1 PRSS8 PSMB9 PTPRN2 RANBP3 REL RNASEK RNF24 RPL13 RPL18A RPL23A RPS13 S100A6 SGCB SLC20A2 SLC35B4 SLC5A6 SMPD3 SNX21 SORBS3 SPA17 SPATC1L SPSB3 SPTSSA SPTSSB ST6GAL1 ST6GALNAC5 STS TAF5 TAF6L TAGLN TAP2 TBC1D23 TC2N TIAL1 TLCD1 TLCD2 TMEM201 TRPC4AP TTYH3 UBB VIL1 WDCP WDR5 WDR81 WNT5A YPEL3 YWHAE ZNF180 ZNF20 ZNF223 ZNF430 ZNF470 ZNF497 ZNF558 ZNF574 ZNF610 ZSCAN23

Column: mmc8.xlsx-Up_in_T2D_beta-Unnamed_5
Caption: Table S8Related to Figure 4B. Lists of gene sets that were found up- and downregulated in T2D as compared with adult non-diabetic β-cells
Genes (222): ABL1 ACTA1 ACTA2 ACTMAP ADCY5 ADGRL2 AGT AKAP13 AKR1C3 ALKBH4 ALYREF AMACR ANKRD42 APOL1 APOL4 ARRDC2 ATP2A2 AURKAIP1 B3GALT4 BAIAP3 BBLN BEST3 BMPR1B BRICD5 C14orf93 C21orf58 C3orf52 CALR CAPS CAPSL CARS2 CCAR1 CCDC141 CCDC157 CCDC8 CHST8 CKS2 CLDN7 CLEC11A CLEC4A CLPTM1 CNGA1 COPG1 COX15 CRYBB2 CTDSP1 CTSZ CUL9 CXCL8 DDA1 DEGS2 DENND2B DEXI DKK3 DNAL1 DNPH1 DSC2 DYNC2I2 ECEL1 ECSIT EFCAB5 EHD1 EIF5A ENDOV EXT1 EYS FASTK FASTKD5 FAT1 FLII FMO4 FRY GALE GBP3 GFOD2 GGA3 GHSR GJB1 GLYCTK GOT2 GPAM GULP1 HDHD5 HEXD HID1 HS3ST1 IER2 IFT70A IGSF1 IGSF21 IL17RA INSYN2A IPO4 JAG1 JUNB KRT19 LAD1 LAMB1 LNP1 LYRM4 MAP4K4 MAP6 MARCKSL1 MBOAT4 MED16 MGAT1 MINDY3 MIOS MKS1 MMP16 MRPS26 MTM1 NAT14 NCMAP NCS1 NFATC2IP NFIB NFKB2 NHP2 NLN NME7 NOTCH2 NTRK2 NXT2 NYNRIN OAS3 ODAD4 PDIA5 PDLIM4 PES1 PHF5A PHLPP1 PI4K2B PIK3AP1 PLA2G15 PLD3 PLK3 PLOD1 PMPCA POLR3D POMT2 PPIC PPP1CA PPP2R2B PPP3CC PPTC7 PRDX2 PRMT1 PRORP PRSS8 PSMB9 RAB24 RABAC1 RANBP3 RBAK RBP1 REL RGS4 RNF103 RNF24 RPS19BP1 SASH1 SCAND3 SCYL3 SEC24C SEPSECS SIAH2 SIL1 SINHCAF SIRT2 SLC20A2 SLC35B4 SLC35F1 SLC5A6 SMARCD2 SOD2 SPA17 SPATA17 SPOUT1 SPTSSA SRA1 ST14 ST6GAL1 ST6GALNAC5 TAGLN TAP2 TBC1D23 TIMM17B TIMM50 TIPE2 TLCD1 TLCD2 TLL2 TM4SF1 TMEM161A TMEM250 TNS2 TRPC4AP TSPAN9 TTC39C TTYH3 UBTD2 VAPB VIL1 WDCP WNT5A YPEL3 YWHAE ZC3H12A ZFHX3 ZFP36 ZNF180 ZNF20 ZNF430 ZNF497 ZNF558 ZNF584 ZNF71 ZNF8 ZNF860 ZNF883 ZYX

Column: mmc8.xlsx-Up_in_T2D_beta-Unnamed_10
Caption: Table S8Related to Figure 4B. Lists of gene sets that were found up- and downregulated in T2D as compared with adult non-diabetic β-cells
Genes (18): ATP6V1G2 BANK1 BARD1 CCDC141 ERO1B HFE HSPA1B NYNRIN OAS3 PLK3 PRKD1 S100B SCN7A STARD9 STON1 STON1-GTF2A1L SYTL3 TLCD2

Column: mmc8.xlsx-Up_in_T2D_beta-Unnamed_15
Caption: Table S8Related to Figure 4B. Lists of gene sets that were found up- and downregulated in T2D as compared with adult non-diabetic β-cells
Genes (19): ACTA2 ADCY5 ALDH2 B2M BCL2L11 CFB CTSB CXCR4 FTH1 GBP3 HLA-B JUNB MARCKSL1 PLXNB2 RPS13 SOD2 TAGLN TNF WNT5A

Column: mmc8.xlsx-Up_in_T2D_beta-Unnamed_20
Caption: Table S8Related to Figure 4B. Lists of gene sets that were found up- and downregulated in T2D as compared with adult non-diabetic β-cells
Genes (16): CTSD DSC2 EIF5A GBP3 HLA-A HLA-B KRT19 LAD1 NFIB NME7 NOTCH2 PRSS8 S100A6 SERPINA1 ST14 TAF5

Column: mmc8.xlsx-Up_in_T2D_beta-Unnamed_25
Caption: Table S8Related to Figure 4B. Lists of gene sets that were found up- and downregulated in T2D as compared with adult non-diabetic β-cells
Genes (51): A2M APLP2 ATP2A2 ATP6AP1 ATP6AP2 B2M BAIAP3 CALM1 CDC50A CFD CTSB CTSD CTSZ DOC2A DSP FLNA FTH1 GRIN3A HFE HMGB1 HSP90AA1 HSPA1B HYAL3 LCN2 LRRK2 NCS1 NFASC PREPL PRKCD PTPRN2 QPCT RAB24 RAC2 RARRES2 SCAMP1 SCG3 SCRIB SERPINA1 SMPD3 SNPH STXBP5 STXBP6 SVIP SYT1 SYT13 SYTL3 TCIRG1 TIMP2 VEGFA VNN1 ZP3

Column: mmc8.xlsx-Up_in_T2D_beta-Unnamed_30
Caption: Table S8Related to Figure 4B. Lists of gene sets that were found up- and downregulated in T2D as compared with adult non-diabetic β-cells
Genes (6): ATR BRCA1 CDKN2A CHEK1 KAT2B TNFRSF10B

Column: mmc8.xlsx-Up_in_T2D_beta-Unnamed_36
Caption: Table S8Related to Figure 4B. Lists of gene sets that were found up- and downregulated in T2D as compared with adult non-diabetic β-cells
Genes (7): DHCR24 FOXM1 FTH1 PRDX2 SOD2 TNFRSF10D TXNRD2

Column: mmc8.xlsx-Down_in_T2D_beta-Table_S8_related_to_Figure_4B_Lists_of_genesets_gene_categories_that_were_found_up_and_down_regulated_in_T2D_as_compared_with_adult_non_diabetic_beta_cells
Caption: Table S8Related to Figure 4B. Lists of gene sets that were found up- and downregulated in T2D as compared with adult non-diabetic β-cells
Genes (5): GPR119 IRX2 KCTD12 LMCD1 PAPPA2

Column: mmc8.xlsx-Down_in_T2D_beta-Unnamed_5
Caption: Table S8Related to Figure 4B. Lists of gene sets that were found up- and downregulated in T2D as compared with adult non-diabetic β-cells
Genes (9): ANPEP CEL CELA3A CLPS GP2 PLA2G1B PNLIP REG1A REG1B
